Source: Rummagene, which extracts columns of genes from supplementary tables. Genes are given as human symbols even where the study used another organism, and not in the table's order.

Genes (19): BST2, CCL20, CSTB, FTL, GSTP1, HSPH1, IFI6, IGF2, KRT19, KRT20, LDHA, PERP, POMP, REG3A, S100A6, SCD, TGFBI, TIMP1, URI1
Column: mmc3.pdf-7-MMP7

Paper: PMC11480860
